Gene lists read by software from the paper's tables and supplementary files (Rummagene). Names were converted to human gene symbols, whatever the organism studied; row order is not kept.

Genes (630): ABCF1 ACTA1 ACTB ACTL6A AFDN AIFM1 ALDOA ALKBH5 ALYREF ANXA2 APEX1 ARHGAP39 ARHGAP5 ARID2 ASH2L ATAD3C ATF1 ATP1A1 ATP2A2 ATP5F1A ATP5F1B ATP5F1C ATP5IF1 BAG2 BAIAP2 BAIAP2L1 BANF1 BCLAF1 BCOR BLTP3A BOD1L1 BRD2 BRWD1 BRWD3 BTF3 BUB3 BUD31 C11orf58 C1QBP CAD CBX1 CBX4 CBX5 CCAR1 CCAR2 CCDC97 CCNL2 CCNT2 CCT6A CD2BP2 CDC37 CDC5L CDK1 CDK11B CDK12 CDK5RAP3 CDK9 CDSN CHD4 CHID1 CHSY1 CHTOP CIRBP CKAP4 CKB CLINT1 CLTA CLTC CPSF1 CPSF2 CPSF3 CPSF4 CPSF6 CPSF7 CREB1 CRTAP CSTF1 CSTF2 CSTF2T CSTF3 CTTN CUL4B CWC27 DARS1 DCAF7 DCD DCTPP1 DDB1 DDB2 DDX17 DDX21 DDX39A DDX3X DDX41 DDX42 DDX46 DDX5 DDX6 DEK DHX15 DHX16 DHX34 DHX38 DHX9 DLAT DLST DMAP1 DNAJA1 DNAJA2 DNAJA3 DNAJC10 DNAJC8 DNMT1 DSG1 DSP DTD1 DYNC1H1 DYNC1I2 ECI1 EDC3 EDF1 EEF1A1 EEF1G EEF2 EFTUD2 EIF1 EIF1AY EIF2B4 EIF2S1 EIF2S2 EIF2S3 EIF3C EIF3D EIF4A1 EIF4A3 EIF4B EIF4G1 EIF5A EIF5B ELAVL1 ELOA ELOC EMD ENO1 EPB41L2 EPCAM EPRS1 ERCC3 ERH ERLIN2 ERP29 EWSR1 EXOSC6 EZR FABP5 FAM76B FAR1 FASN FASTKD2 FBL FEN1 FIP1L1 FLG2 FLNA FLYWCH1 FMC1-LUC7L2 FNBP4 FOXK2 FRA10AC1 FRG1 FUBP1 FUS GADD45GIP1 GAPDH GDI2 GPATCH11 GPC4 GPI GPKOW GSTP1 GTF2E1 GTF2F1 GTF2H3 GULP1 H1-2 H2AC18 H2AX H2AZ1 H2BC17 H2BC18 H3-3B H3C14 H3C7 H4C16 HADHA HBS1L HCFC1 HCFC2 HDAC2 HDGFL3 HMGA1 HMGA2 HMGB1 HMGB2 HMGN1 HMX3 HNRNPA0 HNRNPA1 HNRNPA2B1 HNRNPA3 HNRNPAB HNRNPC HNRNPD HNRNPH1 HNRNPH3 HNRNPK HNRNPL HNRNPM HNRNPU HNRNPUL1 HOXB3 HRNR HSD17B10 HSP90AA1 HSP90AB1 HSPA1B HSPA1L HSPA2 HSPA4 HSPA4L HSPA6 HSPA8 HSPA9 HSPD1 HSPE1-MOB4 HSPH1 HTATSF1 HUWE1 IARS1 IGF2BP1 IGF2BP3 IK ILF2 ILF3 IQGAP2 IRS2 IRS4 ITCH JUP KDM2A KHSRP KIF22 KIF2A KMT2B KPNA1 KPNA2 KPNA3 KPNB1 KPRP KRT12 KRT6C KRT77 KRT78 LARP1 LARS1 LBR LDHB LEMD2 LGALS3BP LIG3 LMNA LRRC47 LRRC59 LSG1 LUC7L LUC7L3 LYZL1 MACROH2A1 MARCKS MARCKSL1 MATR3 MAX MBD1 MCM3 MDC1 MED1 MEN1 METTL13 MFAP1 MICU1 MIF MORC4 MOV10 MPG MRPL14 MRPL40 MSH6 MTA2 MTHFD1 MTREX MYBBP1A MYH10 MYH9 MYL12A MYO1C NACA NAP1L1 NCBP1 NCBP3 NEDD4 NELFE NFYA NIPSNAP1 NIPSNAP2 NKX2-5 NMT1 NOL9 NONO NOP2 NOSIP NPM1 NSRP1 NSUN2 NUCKS1 NUCLEOLIN NUDT21 NUFIP2 NUMA1 NUP42 NUP93 NXF1 OAT OSBPL8 P3H1 P4HA1 P4HA2 P4HB PA2G4 PABPC1 PARP1 PBRM1 PCBP1 PCBP2 PCNA PCNP PDAP1 PDIA3 PDIA6 PDK3 PELP1 PFKP PHF14 PHF6 PHGDH PHIP PIN4 PKM PKP1 PKP2 PLOD1 PNPLA8 POGZ POLR2A POLR2B POLR2E PPIB PPIL2 PPIL3 PPIL4 PPT1 PPWD1 PQBP1 PRKDC PRMT1 PRMT5 PRPF19 PRPF4 PRPF6 PRPF8 PRSS3 PSAP PSIP1 PSMC1 PSMC5 PSMD2 PTBP1 PTPN13 PUF60 PYM1 RAB1A RAE1 RANBP1 RANBP2 RARS1 RASSF2 RBBP4 RBBP5 RBM10 RBM15 RBM3 RBM39 RBM5 RBMX RCC1L RCC2 RDX RFC1 RFC2 RFC3 RHOT2 RIOK2 RNF6 RPL10 RPL11 RPL12 RPL13 RPL14 RPL15 RPL17 RPL18 RPL18A RPL19 RPL21 RPL22 RPL23 RPL23A RPL24 RPL27 RPL27A RPL28 RPL29 RPL3 RPL30 RPL31 RPL32 RPL4 RPL5 RPL6 RPL7 RPL7A RPL8 RPL9 RPLP0 RPLP1 RPLP2 RPN2 RPS10 RPS14 RPS15 RPS17 RPS18 RPS2 RPS20 RPS21 RPS23 RPS24 RPS26 RPS27 RPS28 RPS3 RPS3A RPS4X RPS6 RPS7 RPS8 RPSA RRBP1 RRP12 RRP1B RSF1 RSL1D1 RUVBL1 RUVBL2 S100A9 SAP30BP SARNP SART1 SCAF4 SDC1 SDC4 SENP3 SERBP1 SERPINB12 SERPINH1 SET SETD3 SF1 SF3A1 SF3A2 SF3A3 SF3B1 SF3B2 SF3B3 SF3B4 SF3B5 SF3B6 SFPQ SGPL1 SKI SKIC8 SLC1A5 SLC25A13 SLC25A3 SLC25A5 SLC4A1AP SLC4A7 SMARCA1 SMARCA4 SMARCA5 SMARCC2 SMARCE1 SMC3 SMNDC1 SMU1 SND1 SNRNP200 SNRNP70 SNRPA SNRPA1 SNRPB SNRPB2 SNRPC SNRPD1 SNRPD2 SNRPD3 SNRPE SNRPF SNRPG SNW1 SPIN1 SPIN2B SPIN4 SPINDOC SPTAN1 SPTBN1 SRCAP SRP72 SRP9 SRPK1 SRPRB SRRT SRSF2 SRSF4 SRSF7 SRSF9 SSB SSBP1 SSR4 SSRP1 ST13 STEEP1 STOML2 STRAP SUB1 SUCLG1 SUGP1 SUMO4 SUN2 SUPT16H SUPT6H SUPV3L1 SYNCRIP TAF10 TAF15 TAF6 TAOK1 TARDBP TBC1D10B TBL2 TCOF1 TCP1 TFAM TGM3 THRAP3 TIMM13 TIMM50 TJP2 TKT TMA16 TMPO TOP1 TOPORS TP53BP1 TPI1 TRAP1 TRIM24 TRIM27 TRIM28 TRMT2A TSR1 TUBA1A TUBA1B TUBA1C TUBA8 TUBB TUBB2B TUBB3 TUBB4A TUBB4B TUBB6 TUFM U2AF2 UBAP2L UPF3B USP39 VCP VIM VRK3 WBP11 WDR33 WDR5 WDR76 WDR82 WRNIP1 WWP1 WWP2 XPNPEP1 XRCC5 XRCC6 YBX1 YEATS4 YWHAQ YWHAZ ZBTB4 ZGPAT ZNF174 ZNF207 ZNF609 ZNF711 ZSWIM6
Column: pnas.2007931117.sd01.xlsx-Dataset_S1B-Dataset_S1B_Peptide_and_spectral_counts_for_proteins_detected_by_MudPIT_analyses_of_Halo-SPIN1_affinity-purified_from_HEK293_cells

Genes (408): ABCD3 ABCF1 ACTA1 ACTB ACTR1A AHSA1 AIFM1 AIMP1 AKAP8L ALDOA ARAF ARL1 ARL6IP4 ARSA ATP1A1 ATP2A2 ATP5F1A ATP5F1B ATP5IF1 ATP5PD ATXN10 BAG2 BAIAP2L1 BANF1 BASP1 BCKDHA BCKDHB BCLAF1 BSG BUB3 C1QBP CAD CBX3 CCAR1 CCDC47 CCDC97 CCNT1 CCNT2 CCT2 CFAP20 CHID1 CIAO2B CKB CLTA CLTC CNP COPB2 CPSF1 CPSF2 CPSF3 CPSF6 CPSF7 CRAMP1 CRTAP CSTF1 CSTF2 CSTF3 CTSB CTTN CUL5 CWC27 DAP3 DARS1 DDX17 DDX39A DDX3X DDX41 DDX42 DDX46 DHX15 DHX16 DHX9 DLD DLST DNAJA1 DNAJA2 DNAJA3 DNAJB6 DNAJC8 DSG1 DSP DYNC1H1 DYNC1LI1 DYNC1LI2 ECHDC1 EEF1A1 EEF1B2 EEF1G EEF2 EIF1AY EIF2S3 EIF4A1 EIF4A3 EIF4B EIF5A EIF5B ELAVL1 ELOA ELOB ELOC EMD ENO1 EPCAM EPRS1 ERH ETFA EXT1 FAM171A1 FARSA FASN FIP1L1 GALK1 GAPDH GCAT GCN1 GDI2 GPATCH11 GPKOW GPX1 GRWD1 H1-2 H2AX H2AZ1 H2BC18 H3C14 HADHA HAX1 HDAC2 HMGB2 HMX3 HNRNPA0 HNRNPA1 HNRNPA2B1 HNRNPA3 HNRNPAB HNRNPH1 HNRNPK HNRNPL HNRNPM HNRNPU HRNR HSD17B10 HSP90AA1 HSP90AB1 HSP90B1 HSPA1B HSPA1L HSPA2 HSPA4 HSPA4L HSPA6 HSPA8 HSPA9 HSPBP1 HSPD1 HSPE1-MOB4 HSPH1 HTATSF1 HUWE1 IARS1 ICMT IGF2BP1 IGF2BP3 IK IRS4 ITCH KARS1 KDM1A KHSRP KPNA2 KPNB1 KRT77 LARS1 LDHB LUC7L LUC7L2 LUC7L3 MAGED2 MAP1B MARCKS MARCKSL1 MCM3 MCM7 MDH2 MFAP1 MIF MMS19 MPO MRPL10 MSH2 MSH3 MSH6 MTHFD1 MTREX MYH10 MYH9 MYL12A NACA NAMPT NELFE NONO NPM1 NSRP1 NUBP2 NUCLEOLIN NUDT21 NUFIP2 NUMA1 NUP188 NUP205 NUP214 NUP35 NUP93 OAT OGDH P3H1 P4HA1 P4HB PABPC1 PAF1 PARP1 PCBP2 PCNA PCNP PDCD6 PDHB PDIA5 PDIA6 PFKL PGK1 PGRMC1 PHB2 PHF5A PHF6 PHGDH PKM PKP1 PLD2 POLR1C POLR1F POLR2E PPIA PPIB PPT1 PQBP1 PRDX1 PRKDC PRMT5 PRPF19 PRPF8 PSMA5 PSMC1 PSMC3 PSMC4 PSMC5 PSMD1 PSMD2 PTMA PUF60 RAD50 RAF1 RARS1 RBBP4 RBFOX2 RBM10 RBM39 RBM42 RCC2 RCN2 RPL10 RPL11 RPL12 RPL13 RPL18 RPL19 RPL22 RPL23 RPL23A RPL29 RPL31 RPL4 RPL5 RPL7A RPL8 RPL9 RPLP0 RPLP1 RPLP2 RPN2 RPS10 RPS12 RPS14 RPS15 RPS17 RPS18 RPS19 RPS21 RPS24 RPS27 RPS3 RPS3A RPS4X RPS5 RPS7 RPS8 RPSA RPTOR RUVBL1 RUVBL2 S100A9 SAMHD1 SCAF4 SERBP1 SERPINH1 SET SF1 SF3A1 SF3A2 SF3A3 SF3B1 SF3B2 SF3B3 SF3B4 SF3B5 SF3B6 SFPQ SHROOM3 SKIC8 SLC25A10 SLC25A11 SLC25A12 SLC25A13 SLC25A3 SLC25A5 SLC25A6 SLFN11 SMC1A SMC2 SMC3 SMU1 SNRNP200 SNRNP40 SNRNP70 SNRPA1 SNRPB SNRPC SNRPD1 SNRPD2 SNRPD3 SNRPF SPIN1 SPIN2B SPIN3 SPINDOC SPTAN1 SPTBN1 SRP14 SRPRB SRSF2 SSBP1 STEEP1 SUB1 SUCLA2 SUCLG1 SUCLG2 SUGP1 SUMO4 SV2A TAGLN2 TCOF1 TCP1 TIMM50 TKT TMEM158 TMPO TPI1 TPR TRIM28 TUBA1A TUBA1B TUBA1C TUBA8 TUBB TUBB2B TUBB3 TUBB4A TUBB4B TUBB6 TUFM TYK2 U2AF2 USP39 VWA8 WBP11 WDR33 WDR82 WWP2 XPO5 XPOT XRCC5 XRCC6 YBX1 YBX3 YWHAB YWHAE YWHAQ YWHAZ ZNF207
Column: pnas.2007931117.sd01.xlsx-Dataset_S1C-Dataset_S1C_Peptide_and_spectral_counts_for_proteins_detected_by_MudPIT_analyses_of_Halo-SPINDOC_c11orf84_affinity-purified_from_HEK293_cells

Genes (704): AAK1 ACACA ACAD11 ACADSB ACBD3 ACLY ACOT9 ACTA1 ACTB ACTL6A ACTN1 ACTN4 ACTR1A ADAR ADNP AGL AGO2 AHCY AIFM1 AIMP1 AIMP2 AKAP8 ALB ALDH18A1 ALDH1B1 ALDH2 ALDH9A1 ALS2 AMOT ANAPC7 ANXA11 ANXA7 APOBEC3B ARID1A ARID1B ATAD3A ATAD3B ATE1 ATF7IP ATP5F1A ATP5F1B ATXN2 ATXN2L AURKA AURKB AZGP1 BAG3 BAG4 BAZ1B BCKDK BCL2L2-PABPN1 BCL7C BCLAF1 BIRC2 BIRC6 BLMH BMP2K BRD2 BRD3 BRD4 C1QBP CAD CALM2 CALML5 CAMK2A CAMK2B CAMK2D CAMK2G CAPRIN1 CAPZA1 CARM1 CBX1 CBX3 CBX5 CCAR2 CCT2 CCT4 CCT5 CCT7 CCT8 CD2BP2 CDC5L CDK9 CDSN CECR2 CEP55 CHD4 CHERP CIT CKAP4 CKB CKMT1B CLTA CLTB CLTC CLUH CNOT1 CNOT2 CNOT3 COLGALT1 COPA CPNE2 CPNE3 CPSF1 CPSF2 CPSF3 CRKL CRTAP CSNK1A1 CSNK1D CSNK1E CSNK2B CSTA CSTF1 CSTF2 CSTF2T CSTF3 CUL1 CUL3 DAP3 DARS1 DAZAP1 DBT DCAF7 DCD DCK DCTN1 DCTN2 DCTN4 DCXR DDB1 DDX1 DDX17 DDX21 DDX23 DDX39A DDX3X DDX42 DDX5 DDX6 DHTKD1 DHX15 DHX30 DHX36 DHX9 DIABLO DLAT DLD DLST DNAJA1 DNAJA2 DNAJA3 DNAJB11 DNAJC10 DPF2 DSC1 DSG1 DSP DUSP14 DYNC1H1 DYNC1LI1 DYNLL1 DYNLL2 ECH1 ECI2 EEF1A1 EEF1B2 EEF1D EEF1G EEF2 EFTUD2 EIF3A EIF3B EIF3C EIF3D EIF3E EIF3G EIF3H EIF3K EIF3L ELAVL1 ELOC ELP1 ENO1 EPPK1 EPRS1 ERH EWSR1 FABP5 FAM120A FAM120B FASN FBRS FBXO21 FBXO3 FECH FIP1L1 FLG2 FLNA FLNB FUBP1 FUS FYCO1 GADD45GIP1 GAK GAPDH GATAD2A GATAD2B GCDH GEMIN5 GID8 GIGYF2 GLA GLS GLUD1 GLUL GMDS GOLGA2 GOLGA3 GPHN GPI GSDMA GTPBP2 GYG1 H1-2 H2AC11 H2AC18 H2AC6 H2AX H2AZ1 H2BC11 H2BC12 H2BC17 H2BC18 H3-3B H3C14 H3C7 H4C16 HCFC1 HDAC1 HDAC2 HDAC6 HEBP2 HINT1 HNRNPA0 HNRNPA1 HNRNPA2B1 HNRNPA3 HNRNPAB HNRNPC HNRNPD HNRNPDL HNRNPF HNRNPH1 HNRNPH2 HNRNPH3 HNRNPK HNRNPL HNRNPM HNRNPR HNRNPU HNRNPUL1 HNRNPUL2 HRNR HSD17B4 HSP90AA1 HSP90AB1 HSPA1B HSPA1L HSPA2 HSPA4 HSPA4L HSPA6 HSPA8 HSPA9 HSPBP1 HSPD1 HSPE1-MOB4 HSPH1 HTRA2 HUWE1 IARS1 IDH3B IGF2BP1 IGF2BP2 IGF2BP3 ILF2 ILF3 INCENP IRS4 ITSN2 JUP KARS1 KCTD12 KDM1A KHSRP KLHL15 KPNA1 KPNA2 KPNA3 KPNA4 KPNA6 KTN1 LAMC1 LARP1 LARS1 LDHA LDHB LGALS3BP LIPA LMNA LMNB1 LMNB2 MACF1 MACROH2A1 MACROH2A2 MAP1B MAPK1 MAPK10 MAPK3 MAPK8 MAPK9 MATR3 MBD3 MCCC2 MCM3 MCM5 MCM7 MDC1 MDH2 ME2 MIF MINK1 MIOS MKI67 MORC4 MOV10 MRPL1 MRPL12 MRPL15 MRPL23 MRPL28 MRPL37 MRPL38 MRPL4 MRPL41 MRPL50 MRPL9 MRPS15 MRPS18B MRPS22 MRPS23 MRPS27 MRPS30 MRPS31 MRPS35 MRPS5 MRPS7 MRPS9 MTA1 MTA2 MTA3 MTHFD1 MTREX MYH10 MYH9 MYL12A MYL6 NCAPD2 NEDD8 NEK2 NEK9 NENF NIPBL NKRF NONO NPM1 NQO2 NT5DC2 NUCLEOLIN NUFIP2 NUMA1 NUP107 NUP155 NUP210 NUP214 NUP42 NUP50 NUP88 NUP98 NXF1 OGDH OGT OSBPL3 OSBPL6 P3H1 P4HB PABPC1 PABPC4 PABPC5 PAF1 PAICS PAN2 PAN3 PARP1 PARS2 PCBP1 PCBP2 PCMT1 PDCD11 PDCD6 PDCD6IP PDE4D PDHA1 PDIA6 PDK1 PDK3 PDPK1 PDXK PEF1 PELP1 PFN1 PGK1 PHGDH PI4KA PIK3C2A PIP PKM PKP1 PKP4 PLD3 PLEC PLK1 PLOD1 PLOD2 PLOD3 POGZ POLR2A POLR2B POLR2E POLRMT PPIB PPP1CA PPP1CC PPP2CB PPP2R1A PRDX1 PRDX4 PRDX6 PRKAA1 PRKAA2 PRKAG1 PRKD2 PRKD3 PRMT1 PRMT5 PRMT6 PRPF19 PRPF39 PRPF8 PRRC2A PRSS3 PSMA7 PSMB1 PSMB4 PSMC5 PSPC1 PTBP1 PTCD3 PTGR3 PXDN PYGB PYGL RAD21 RAD50 RAE1 RAI1 RAI14 RALY RAMAC RANBP2 RANBP9 RANGAP1 RARS1 RAVER1 RBBP7 RBM14 RBM17 RBM3 RBM45 RBM7 RBMS1 RBMX RCOR1 RGPD3 RGPD5 RIOK2 RNMT RNPS1 RPL10A RPL11 RPL12 RPL13 RPL17 RPL18 RPL18A RPL19 RPL23 RPL24 RPL30 RPL4 RPL7A RPL8 RPL9 RPLP0 RPLP1 RPLP2 RPS10 RPS12 RPS14 RPS18 RPS19 RPS2 RPS20 RPS28 RPS3 RPS4X RPS6 RPS6KA1 RPS6KA2 RPS6KA3 RPS8 RPSA RRBP1 RSF1 RSL1D1 RTCB RTRAF RUVBL1 RUVBL2 S100A7 SAFB SAFB2 SART3 SBF1 SBSN SDHA SDHB SEC13 SEC16A SEC23A SEC23B SEC24A SEC24B SEC24C SEC24D SEC31A SEH1L SEMG1 SEMG2 SERPINB12 SF1 SF3B2 SFPQ SHMT2 SIN3A SKP1 SLC25A5 SLIT2 SLTM SMARCA1 SMARCA2 SMARCA4 SMARCA5 SMARCB1 SMARCC1 SMARCC2 SMARCD1 SMARCD2 SMARCE1 SMC1A SMC3 SMCHD1 SNRNP200 SNRNP70 SNRPA SNRPB SNRPB2 SNRPC SNRPD1 SNRPD2 SNRPD3 SNRPE SNRPF SPIN1 SPIN2B SPINDOC SPTAN1 SPTBN1 SPTBN2 SRBD1 SRI SRP72 SRRM2 SRSF2 SRSF9 SS18 SSB SSBP1 SSBP3 SSRP1 STAU1 STK3 STRAP SUPT16H SUPT5H SYNCRIP TAF15 TAGLN2 TANK TAOK1 TAOK2 TBK1 TBL1XR1 TCOF1 TCP1 TDP2 TFG TGM3 TIA1 TIAL1 TKT TLE1 TLE3 TLE4 TOP2A TOP2B TPI1 TPR TRAF2 TRIM25 TRIM28 TRIM5 TRIOBP TRNAU1AP TSG101 TSLIG3A TSLIG3B TTC7B TTL TUBA1A TUBA1B TUBA1C TUBA8 TUBB TUBB1 TUBB2B TUBB3 TUBB4B TUBB6 TXLNA TXLNG TXN U2SURP UBA52 UBAP2L UBR4 UGGT1 ULK3 USP11 USP15 USP9X VARS1 VCL VCP VIM VIRMA VPS37C VWA8 WDCP WDR33 WDR5 WDR82 WTAP XIAP XRCC5 XRCC6 XRN2 YBX1 YBX3 YLPM1 YTHDC2 YWHAE YWHAG YWHAQ YWHAZ ZC3H18 ZC3H6 ZC3H8 ZCCHC8 ZFR ZMYM2 ZNF326 ZNF574
Column: pnas.2007931117.sd02.xlsx-Dataset_S2-Unnamed_2

Paper: PMC7749342
